Paper: PMC6764256
Source: Rummagene, which extracts columns of genes from supplementary tables. Genes are given as human symbols even where the study used another organism, and not in the table's order.

Column: sicotj-5-34.nxml--Location
Caption: 7 FD of the cervical spine revealed by a pathological fracture have been reported (**Table 1**)  Reported cases of cervical spine fibrous dysplasia presenting with a pathological fractureC2C2–C3C7C4C2/C3C3C5
Genes (5): C2 C3 C4A C5 C7
